Gene lists read by software from the paper's tables and supplementary files (Rummagene). Names were converted to human gene symbols, whatever the organism studied; row order is not kept.

Genes (6): AQP5, BHLHA15, KRT7, MUC2, PCNA, SLC12A2
Column: DataSheet1.docx-0-Antibody

Paper: PMC12832237
